Source: Rummagene, which extracts columns of genes from supplementary tables. Genes are given as human symbols even where the study used another organism, and not in the table's order.

Genes (8): ATM BRCA1 CHEK2 CTNNA1 MLH1 MSH6 PALB2 SMARCE1
Column: v1.xml-Table_2-Gene

Genes (14): ATM BAP1 BRCA1 CHEK2 CTNNA1 DLEC1 MLH1 MMS19 MSH6 PALB2 POLI RECQL4 SMARCE1 TP53AIP1
Column: v1.xml-Table_3-Gene

Genes (5): DLEC1 MMS19 POLI RECQL4 TP53AIP1
Column: v1.xml-Table_4-Gene

Paper: PMC7183432
